Paper: PMC9664355
Gene lists read by software from the paper's tables and supplementary files (Rummagene). Names were converted to human gene symbols, whatever the organism studied; row order is not kept.

Column: main.nxml--Gene
Caption: (qRT-PCR; Realstar green fast mixture, Genstar), where the primer sequence information is provided in **Table 2**  Primers used for real time polymerase chain reaction (RT-PCR) analysisIL-1βIL-6IL-1RaTGF-β1VEGFbFGFFLT1KDRRUNX-2OPNOCNGAPDH
Genes (8): BGLAP, FLT1, GAPDH, IL6, IL6R, KDR, SPP1, VEGFA
